Gene lists read by software from the paper's tables and supplementary files (Rummagene). Names were converted to human gene symbols, whatever the organism studied; row order is not kept.

Genes (41): ARRDC2, BABAM1, C12orf43, C22orf15, CDK20, CHCHD10, CLTCL1, DDT, DDX51, DERL3, DGCR2, DGCR6, ESS2, GALNT9, GSC2, HIRA, MAPK1, MIF, MMP11, NUTM2D, OAS1, PPM1F, PRAME, RGL4, RPL4, SLC25A1, SLC2A11, SLC2A5, SLC2A9, SLC5A1, SLC5A4, SMARCB1, THADA, TOP3B, TSSK2, WSCD2, YPEL1, ZNF280A, ZNF280B, ZNF596, ZNF70
Column: Table_3.xlsx-Suppl_Table_3B_Numbered_genes-Unnamed_1
Caption: Click here for additional data file

Paper: PMC9614664
